Source: Rummagene, which extracts columns of genes from supplementary tables. Genes are given as human symbols even where the study used another organism, and not in the table's order.

Genes (5): SDHA SDHAF2 SDHB SDHC SDHD
Column: ijms-25-07142.nxml-Table_3-Syndrome

Paper: PMC11241596
